Paper: PMC9233679
Gene lists read by software from the paper's tables and supplementary files (Rummagene). Names were converted to human gene symbols, whatever the organism studied; row order is not kept.

Column: 41419_2022_5004_MOESM1_ESM.xlsx-diffrential_proteins-Gene_name
Caption: To address S**1**  Supplementary data 1
Genes (90): ACOT8, ACSF3, AHNAK2, AK3, ALKBH5, ARFGAP2, ATG9A, BKGD, BUD31, CARD10, CARHSP1, CAV2, CBS, CPB1, CRIP1, CRIP2, CRYAB, CTH, DERL2, DNASE2, EFHD2, EIF2D, ELP4, EPN1, EZH2, F11R, FAM107B, FASTKD2, FBXO2, FDXR, FTH1, FTL, FYTTD1, GCHFR, GNL2, GPX1, GSTZ1, HELLS, HIBCH, HMGCS1, HSBP1, KLF4, LPL, MALT1, MAP2K6, MET, MGST2, MLF2, MLKL, MRPS18B, MSMO1, MVK, NAF1, NDUFA3, NEK9, NQO2, OCIAD2, OGT, PCM1, PCYT2, PDAP1, PELO, PEX19, PGLS, PLAUR, RNASEH2C, RPL24, RPL7L1, SH3GL2, SPRYD7, SSH3, SULT1A1, SYVN1, TARS2, TBCE, TKT, TMEM126B, TMX2, TNS3, TRIP12, TSPAN14, UCK2, UHRF1, USP11, UTP11, UTRN, VPS36, XPR1, ZNF638, ZNF787

Column: 41419_2022_5004_MOESM2_ESM.xlsx-S100A11binding_protein-Gene_names
Caption: Co-IP followed by MS was performed to screen interactive partners of S100A11 (Supplementary data **2**)  Supplementary data 2
Genes (308): ABLIM1, ACTG2, ACTN4, ADAR, AGO2, AHNAK, AKR1C3, ALB, ANXA11, ANXA2, ANXA7, AP2A1, AP2A2, AP2S1, ARF4, ASPH, ATAD3A, ATP2A1, ATP2B1, ATP5F1A, ATXN2L, BRD9, BTF3L4, CAD, CALM3, CALU, CANX, CAPZA2, CBX5, CCAR2, CDC5L, CKAP4, CKAP5, CNOT10, COL18A1, CPS1, CPSF6, CPSF7, CSDE1, CTNND1, CTTN, DAP3, DDX1, DDX17, DDX21, DDX39A, DDX3X, DDX3Y, DDX42, DDX5, DDX50, DHX15, DHX29, DHX30, DHX36, DHX37, DHX38, DHX57, DHX9, DLAT, DNAJC13, DOT1L, DSP, EEF1A1, EEF1B2, EEF1D, EEF1G, EFTUD2, EHMT1, EIF3A, EIF3B, EIF3C, EIF3D, EIF4A1, EIF4A3, EIF4B, EIF4G1, EIF5B, ELAC2, ELAVL1, ENO1, ERCC2, ERH, EWSR1, EXOC5, EXOSC7, FAM120A, FARSA, FASN, FKBP15, FLII, FLNB, FMR1, FTSJ3, FUBP3, FUS, FXR1, FXR2, G3BP1, G3BP2, G6PD, GAPDH, GNL3, GTF2A2, GTF2I, GTPBP4, H1-10, H1-2, H2BC12, H4C1, HADHA, HDAC3, HDLBP, HECTD1, HK1, HLTF, HMGB1, HNRNPA0, HNRNPA2B1, HNRNPA3, HNRNPAB, HNRNPC, HNRNPD, HNRNPDL, HNRNPF, HNRNPH1, HNRNPK, HNRNPL, HNRNPU, HNRNPUL1, HNRNPUL2, HRNR, HSP90AB1, HSPA1B, HSPA8, HSPA9, HSPD1, IGF2BP1, IGF2BP2, IGF2BP3, IK, ILF2, ILF3, IMMT, IQGAP1, KAT2A, KAT5, KAT7, KCTD20, KDM1B, KDM4A, KDM5C, KHDRBS1, KHSRP, KIF11, KIF5B, KMT2C, KPNA2, KRT14, KRT2, KRT5, KRT6C, KRT80, KTN1, L3MBTL1, LACRT, LARP1, LASP1, LIMCH1, LMNA, LOC102724594, LRPPRC, LRRC59, MAP1B, MAP4, MATR3, MCM3, MCM5, MCM7, MED4, MED6, MISP, MOV10, MPRIP, MRPS22, MTREX, MYBBP1A, MYH10, MYL12A, MYL6, MYO1B, MYO1C, MYO6, NAT10, NCBP1, NDUFA10, NIPSNAP2, NOC2L, NONO, NOP2, NSUN2, NUCLEOLIN, NUDT21, NUFIP2, PABPC1, PABPC4, PARP1, PCBP1, PCBP2, PFKP, PKP2, PKP4, PLEC, POLR2A, POLR2B, POLR2H, POLRMT, PPP1CB, PPP1R12A, PPP3CC, PRKDC, PRRC2A, PRRC2C, PTBP1, PTCD3, RAN, RBBP4, RBM14, RBM25, RBM39, RBM4, RCN1, RFC1, RNF213, RPA1, RPL10, RPL27, RPL36, RPL7, RPL7A, RPN1, RPS15A, RPS3A, RPS4X, RPS5, RRBP1, RTCB, RTRAF, S100A11, S100A6, SAFB, SEC23A, SERBP1, SETD7, SF1, SF3B3, SFPQ, SLC3A2, SLC7A5, SMARCA5, SMARCC1, SMARCC2, SMYD3, SNRNP200, SNRPB, SNRPF, SPTAN1, SRP9, SRSF1, SRSF10, SRSF3, STT3B, SUPT4H1, TADA2B, TAF15, TAF2, TBPL1, TCOF1, TCP1, TEAD1, TMED10, TOPBP1, TPM2, TRA2B, TRIM25, TSLIG3A, TUBAL3, TUBB4B, TUFM, TXN, UACA, UBAP2L, UGDH, UPF1, USP10, USP38, WDR74, XRCC6, XRN2, YBX1, YTHDF3, YWHAG, YWHAQ, YWHAZ, ZC3HAV1, ZCCHC3, ZCCHC8, ZFR
